Gene lists read by software from the paper's tables and supplementary files (Rummagene). Names were converted to human gene symbols, whatever the organism studied; row order is not kept.

Genes (7): MAPK11 FGFR1 PLD2 PRKD3 MAP2K2 PIK3C3 FGF17
Column: Table_1.docx-0-1
Caption: number 4418781 was utilized. The probe list and plate layout can be seen in **Supplementary Table 1**  Click here for additional data file

Genes (8): PIK3CA PLD3 RAC1 FGFR2 GAPDH MAPK12 MAP2K3 FGF19
Column: Table_1.docx-0-2
Caption: number 4418781 was utilized. The probe list and plate layout can be seen in **Supplementary Table 1**  Click here for additional data file

Genes (8): HPRT1 PIK3CB PRKCA MAP2K4 FGF2 MAPK13 FGFR3 RAF1
Column: Table_1.docx-0-3
Caption: number 4418781 was utilized. The probe list and plate layout can be seen in **Supplementary Table 1**  Click here for additional data file

Genes (8): RALA GUSB FRS2 MAP2K5 PRKCB PIK3CD FGF20 MAPK14
Column: Table_1.docx-0-4
Caption: number 4418781 was utilized. The probe list and plate layout can be seen in **Supplementary Table 1**  Click here for additional data file

Genes (8): PRKCD GPLD1 PIK3R1 MAPK3 MAP2K6 FGF21 ATF2 RALB
Column: Table_1.docx-0-5
Caption: number 4418781 was utilized. The probe list and plate layout can be seen in **Supplementary Table 1**  Click here for additional data file

Genes (8): FGF23 MAPK8 PIK3R2 GRB2 RALBP1 CDC42 PRKCE MAP3K1
Column: Table_1.docx-0-6
Caption: number 4418781 was utilized. The probe list and plate layout can be seen in **Supplementary Table 1**  Click here for additional data file

Genes (8): RALGDS HRAS MAP3K2 FGF3 PRKCG PIK3R3 MAPK9 ELK1
Column: Table_1.docx-0-7
Caption: number 4418781 was utilized. The probe list and plate layout can be seen in **Supplementary Table 1**  Click here for additional data file

Genes (8): RASA1 MAP3K3 FGF1 ITPR1 PIK3R4 PRKCH FGF4 MRAS
Column: Table_1.docx-0-8
Caption: number 4418781 was utilized. The probe list and plate layout can be seen in **Supplementary Table 1**  Click here for additional data file

Genes (8): PRKCI FGF10 FGF5 PIK3R5 RRAS NRAS ITPR2 MAP3K4
Column: Table_1.docx-0-9
Caption: number 4418781 was utilized. The probe list and plate layout can be seen in **Supplementary Table 1**  Click here for additional data file

Genes (8): MAP3K5 PIK3C2A ITPR3 FGF12 FGF7 PLCG1 PRKCQ RRAS2
Column: Table_1.docx-0-10
Caption: number 4418781 was utilized. The probe list and plate layout can be seen in **Supplementary Table 1**  Click here for additional data file

Genes (8): FGF13 KRAS SOS1 MAPK1 PIK3C2B PLCG2 PRKCZ FGF8
Column: Table_1.docx-0-11
Caption: number 4418781 was utilized. The probe list and plate layout can be seen in **Supplementary Table 1**  Click here for additional data file

Genes (8): FGF9 PIK3C2G MAPK10 SOS2 PLD1 PRKD1 MAP2K1 FGF14
Column: Table_1.docx-0-12
Caption: number 4418781 was utilized. The probe list and plate layout can be seen in **Supplementary Table 1**  Click here for additional data file

Paper: PMC8699171
